Gene lists read by software from the paper's tables and supplementary files (Rummagene). Names were converted to human gene symbols, whatever the organism studied; row order is not kept.

Genes (5): C2 C4A C5 C3 C6
Column: fpsyg-13-801100.nxml--Coach
Caption: of each matrix expressed co-occurrent and event-based codes (Bakeman, 1978; see the example in **Table 3**)  Example of code matrix related to question 4C1C2C3C4C5C6

Paper: PMC8997293
